Paper: PMC8226033 (part 3 of 5)
Gene lists read by software from the paper's tables and supplementary files (Rummagene). Names were converted to human gene symbols, whatever the organism studied; row order is not kept.

Column: Table_9.XLSX-ASD-related_risk-Unnamed_7
Genes (1473): GALNT9, AP3D1, CENPI, RETN, FER1L5, TRPM3, RICTOR, RNF123, TPR, BRF2, CDC34, MYH2, SLC38A3, PTGR1, AGT, MLH1, ALDH3A1, SLC39A12, BRD1, RPS6KA3, SEC16B, EFNA2, GPRASP1, ZNF253, ITGA2B, MSH6, RNF213, NFIL3, AOC3, ABL1, LRP6, SGSM1, ZFP64, NLGN3, POGLUT1, EIF3B, LETM1, PRPF18, HERC2, MBD4, CLCN7, VWCE, TRAK2, DNAH5, PRMT8, PER2, INCA1, EIF3J, PACS2, AREL1, GABRA1, KIF13B, DZIP3, CARMIL2, ADGRB1, PBX4, GPR75-ASB3, FLII, GAPVD1, PPP6R2, NOTCH1, SIK1, CHRNB1, NECAB3, EP400, TIFA, ITGB3, SLC6A8, RGMA, CNOT6, AGTRAP, DNMT3A, PRKDC, AHNAK, SACS, FBXO30, SYNGAP1, VCP, TCHH, MYB, EHD2, MCAM, CHMP1A, GCN1, APBB1, DMPK, PEAR1, PPIP5K2, ZNF382, ARHGAP21, SFPQ, PDLIM1, SLC9A3, OTOGL, STARD9, MPHOSPH8, LRP2, NFIA, GCLC, CREBL2, PLEKHA4, ZMYND8, KLHDC10, ALDH18A1, OSBPL8, DYSF, ATP4A, ZNF665, POU6F1, SETX, FGD3, CES2, ACRBP, TRIO, NAPRT, KDM5B, ARHGAP5, BRCA1, RPS6KA1, DHX29, GPRIN1, ALDH1L1, OBSCN, HDAC9, ABI2, ABR, RIMS2, C2CD3, SLC7A7, RAD9B, CABP7, PNISR, PCNT, TRIM46, TRAK1, MIB1, CNP, ASB11, TULP4, AP2S1, ALMS1, ELOVL1, PTPRK, DEPTOR, CCDC183, NCOR2, PRDM15, NDUFA12, UNC45B, TYW5, NTRK2, TTLL5, COL27A1, MROH5, SYNE1, PCSK2, BST2, WDR33, LRRK1, DENND4A, ETV6, UTP20, RIGI, TNRC18, AKT2, DST, POU3F4, SON, SPTBN1, HIGD2A, MBD5, TET2, ELAVL2, SRRM2, MAST2, ATOSB, POGZ, UBR4, TRIP11, RBM3, TMEM120A, TSR2, RFX2, ACACB, KATNAL2, PEX5L, UIMC1, CATSPERG, FBXO10, TUSC1, MRPS5, CUL7, RABL6, HNRNPF, PHF2, NOTCH3, CCDC66, ATAD5, DLGAP2, CACNA2D1, DIDO1, MFRP, FGFBP1, DNAJB6, KIF18A, PBRM1, AMZ1, INCENP, SSRP1, PTEN, ABCC4, ZNF445, SLX4, NFIB, PTGES, PHRF1, TAOK3, POLQ, SMYD1, WNT7B, NEK10, DNAH2, ECM2, TXNDC5, HIVEP3, SHPRH, PLXNB1, ERP44, SRF, HERC1, PIKFYVE, KMT2D, GNAS, GIGYF2, SNRK, GAB3, RTCA, UGT1A6, GBP7, SP3, LIPT2, KANK1, CR1L, LTK, BNIP1, PSEN1, METTL17, IFI30, DNAJC13, ACAD10, SEMA4G, SPAG9, NIN, ARHGEF10L, RP2, UNC80, ANKRD17, ITPR3, SCN2A, TUSC2, HPF1, KLHL14, ANK3, EPRS1, SPECC1L, TEFM, SF1, CCDC88C, ARHGEF4, PCDHA2, NR2F1, DZIP1L, P2RX5, PLOD3, ST14, GORASP2, NAXD, KMT2A, CPXM1, RGS22, IKBKB, TRIM34, VPS13A, CEP162, RUFY2, CDK13, ANO5, ZNF420, ABCB9, ADAMTSL1, NR4A2, SOX10, STUB1, PTPRM, MAPK13, PCNX1, IL17RA, ITGA7, EPHB2, RYR2, RPTOR, FCGBP, PNPLA7, RUNDC3B, FOXP1, MEGF6, GPR139, SH2B1, NMT2, B4GALNT1, MST1R, KIRREL2, CBL, ZNF213, GDI1, CEP192, MAP3K10, TRAPPC10, NEB, GNAI1, NUDCD1, AMPD2, RAB2A, CCNB1, ZMAT5, XIRP1, TACO1, ZBTB41, GOLGA5, RRP8, TRDMT1, FARP1, SKIDA1, CSMD1, NCKAP1, TDP1, SETD1B, TANC2, DDX20, ZFYVE26, SAXO6, AKR1B15, ZSWIM8, NF1, PPM1D, GGT7, KLB, AHDC1, PHF7, EIF4G1, DOHH, ECE2, BCHE, CUBN, FGGY, CCDC158, ZAN, PRCP, CHST2, NBEAL2, MACC1, ZNF574, HELQ, LAMA1, SV2A, UPF3A, KDM2B, DDX60, COBL, TKTL2, GNPDA2, LPIN2, CTTNBP2, ADAMTSL4, CIT, SDC3, PDIA6, FEZF2, ZNF462, PIEZO2, EPHX2, CAD, CTNNA3, PSMD8, PDK2, ATP10A, ZHX3, KIF1A, GIMAP8, STRIP2, MMS22L, SMC3, MTF2, POLRMT, EXD2, FBXL6, GPR179, CUL5, FGF2, PC, RORB, UBE3A, THRAP3, ANTXR2, SNAPC5, MFN1, WDR55, ANO3, CPA4, ZC3H3, ICE2, MEMO1, CCT4, TATDN2, MTR, BIRC6, AK1, CACNA1S, NXPE4, DOCK4, DDX50, AASS, TMEM39B, STT3A, KYAT3, PCDHA11, CSF2RB, GTF3C1, STK36, RPH3A, ATP8B2, MED13, UBN2, TRIM17, DDR2, RUNDC1, SDK2, JUP, MTMR2, TIAL1, UGGT1, RPAP1, SGSM3, ALS2, EP300, RAD21L1, ZFYVE9, EME2, SLCO4A1, GRIA1, PM20D1, SLC12A9, PLIN4, MAP3K14, DUS1L, MROH7, EPHB1, SLC12A4, CHD1, AKAP1, ACTRT3, FAM120B, CHKB, CSNK2A1, TCF3, USP24, ITGAV, TEKT1, LIX1, CAPN10, KIFC3, NUP133, TRAPPC9, VAV3, SLC6A1, NTNG1, SDK1, PPP1R9A, BRF1, NUP214, CROCC, KDM1A, GDF5, USP46, CEP295, PTPN7, ZSCAN30, SKA3, ZBTB38, LMTK3, RHOT2, PTPN13, ADAP1, SMAD4, SMG7, GNPTG, NACC1, WDR26, GPBP1, EEF1A2, HECTD1, GNAO1, UBXN2A, MAP4K1, CPT1B, UBAP2L, ATP11C, GRM7, PHIP, KDM2A, PDZD2, USP9X, SEMA4C, GLOD4, JAK1, ZC3H4, UNC79, CREBBP, IL20RA, AMY2B, PCDHB4, AHNAK2, DAPK1, ADAM33, GPCPD1, FOXP3, SCAMP2, MYO15A, DBR1, L3MBTL1, AFAP1, HTATIP2, SLC26A7, GABRB3, FBXW11, COL26A1, DYNC1H1, ATP1A1, MANSC1, PCDH1, PFKL, CMAS, STIL, BRWD1, DOCK1, ACSM5, RNPEPL1, N4BP1, METTL26, WDR45, CYP4F12, ZNF532, PDSS2, RRAGC, NAA40, XPNPEP2, HECW2, NDRG3, NLRP3, AMOTL1, ECE1, MCM6, C2orf42, ELAVL3, WDR4, STARD4, TBC1D2, CASK, UBR3, SLITRK6, MYH3, TUBA1A, NRXN1, DOCK5, PAK6, PRKAR1B, KCNH3, CACNA1E, HEPACAM, KLF5, IL20RB, PRRC2C, IFT172, TANK, IL7R, KAT2B, RANBP17, KLHL4, PRG4, ABI3BP, GLCCI1, TFEB, SWAP70, SCUBE2, PLCG2, CNOT1, NDUFA13, YTHDC2, TLK2, TRPM6, COL25A1, FAT3, INTS10, FAM8A1, MAGEE1, RIC8B, EFCAB6, NCAPD2, LLGL1, MLPH, RARA, COL12A1, CCHCR1, DSCAML1, CNTNAP4, TRPV4, CHD3, ACHE, FAM91A1, LYSMD1, PSMC5, SYT14, MTOR, CLIP2, ADAMTS9, TENM2, NCOA1, TCF7L1, PPRC1, ATP1B1, BRD3, PSD3, DDB1, AKAP9, TBCB, CD59, AGK, MGAT4B, SIN3B, TRIM6, NTN5, GPN1, KRT80, RFWD3, ADPRM, CACNA1D, SETBP1, SUCLG2, KLHL28, THSD4, TPST1, AHI1, IKZF2, ORC4, PIK3C2A, TBCK, BCORL1, APBA1, TRPM7, ZFP2, BTBD2, BRPF1, SRPRA, CNOT4, SNAP91, MOCOS, ANGPT2, PDGFD, RCBTB1, PLEKHO1, CARS1, MRRF, VNN1, RNF25, PLXNA2, INPP5B, MYO1E, LTBP1, ZMIZ2, ERCC6L, BRPF3, CSMD2, ECHDC3, ACTN4, DNAAF1, SELENOI, NBEA, BMP15, TMF1, ZEB2, HMGXB3, CD72, TRPM1, TIPIN, RUVBL1, SOX6, ACKR2, COL6A6, ARHGEF3, IFIH1, NHSL1, PCDH7, PSME4, ZNF644, CCDC57, FBXO11, LAMB2, PAFAH1B2, CNST, DENND5B, RELN, MICAL2, TNPO3, GON4L, PPM1A, DRC2, LRP1, RGL1, CPD, COLEC12, KRABD3, SLC2A10, CAMSAP1, SMG6, HSPA4, ABCA13, FRYL, ZBTB49, CACNA1G, MYO5A, A2M, CACNA1C, PPM1B, SLC6A13, TUBB4B, FAM168B, PINK1, TIMCC, PRKD1, ZFPM2, ICA1, ATP10D, SEC24D, NIBAN2, TAF6, FBXW9, TRAPPC11, EIF2AK3, DCLK1, EIF4A1, AP3B2, ABCG1, LAMC1, LAMC3, NINL, PIAS4, NRSN2, SESN2, NLGN1, DEPDC7, SNAPC3, DNHD1, DHX9, KAT6A, CGGBP1, NSUN7, LRRCC1, TSPAN4, SACK1C, WNT9A, MEGF11, PAOX, ATP2A1, GALNT18, PTPRF, DIS3L2, PPFIA1, LCA5, TECTA, CMPK2, ZNF804A, CD151, ZNF598, PROS1, ZNF786, CHD2, ADGRB3, SPEN, FYCO1, TTC21A, CA3, ANKFN1, PLXDC1, TXNRD1, EIF2AK2, SETD5, RBM12, TBC1D22B, ANKRD11, LAMA4, PLEKHG2, SRCAP, ZNF454, FRMD3, PIK3R2, EFR3B, XRN2, BCL11A, ROBO4, PRPF8, ENPP2, ZNF831, SCN5A, ELK1, PGRMC1, CSAD, ABTB1, FDFT1, SPAST, LNX1, FAT2, SLC67A1, LIMK1, TOP1MT, DENND10, PSD4, CACNA1H, INTS7, VPS13D, ANGPTL4, ANKK1, MMP15, RAD51, DXO, MYOCD, PDIA4, ZC3H11A, TRIP12, RPF1, IGSF5, ZBTB40, LIG3, CASP8AP2, TUBGCP4, TBX22, MASP1, SSC5D, DGAT1, TROAP, HEY1, SLC4A4, KMT2C, LAMA3, ZRANB3, ANK2, SYT7, SPATA13, TUBGCP5, HADHB, SLCO1C1, AP1S2, EMC4, SNX5, SLC16A10, CAPN12, ATP2B2, PLD4, CCDC120, TBC1D31, PTPN11, CERT1, NR3C2, PLXNB2, ZNF335, MCCC2, PDS5A, SUSD4, RIMS1, SLC4A2, TCF7L2, IQGAP2, YTHDC1, PDGFRB, DAP3, CDH5, MORC3, TMEM41A, INTS6, SV2B, LRRC43, URB1, VPS18, UCMA, THSD7A, DNAH17, RNF146, CUL9, EBAG9, MDM2, SUPT16H, ADCY5, TLE4, NAV2, CDH13, OPLAH, MAPK8IP1, BCCIP, HACD3, PLOD2, MUC2, HNRNPUL2, KAT6B, SCN3A, WDFY3, CAP2, ABCA7, IGSF3, CRY2, MINK1, KCTD3, EBF3, RFX7, LTN1, CIC, TOP3B, MAPK8IP3, TRMO, SMC6, EGFR, EYA1, DIP2A, ZNF219, NOLC1, ACTR6, FAF2, CDC23, HNRNPUL1, MKS1, SF3B1, TMEM178A, CIBAR2, PRPSAP2, PPARGC1B, ISY1-RAB43, ACE, USP7, DCDC2B, CCDC126, TBL1XR1, RBMS3, PRUNE2, PFKM, WDR37, NDST4, SIN3A, NUP210, SLC41A3, CGNL1, AFG2A, MSL2, ATG2B, CHSY1, RYR1, LARP4B, ABL2, UBR5, TMEM62, PKN1, MTCL1, ARMC3, BAZ2B, PROKR2, HCN4, MSH3, DNASE1, RBM8A, CCDC14, CHD8, SCN1A, SDHA, SLC30A5, UVSSA, TOR1AIP2, NOS3, PPP1R26, FN1, MAMLD1, TECRL, DYRK1A, PTAR1, ABCC5, GPC5, OR2T1, C20orf96, DSCAM, VPS39, RAB43, ELAPOR1, DIP2C, EID1, SUFU, ZWILCH, POLA2, TSC2, C10orf90, FTSJ3, KLHL25, L1CAM, CCDC22, ARID1B, IFT88, ADAM18, SEC24A, NUAK1, PFKFB2, MAN2B1, DNAH7, ADGRE1, SBF1, TERF2, PAX5, MDN1, NFXL1, C11orf24, HMGCS2, ZNF366, LHFPL3, SCARB2, ZNF853, STAT1, NUP188, ARID2, LRRC40, EGFL6, OPRL1, KIRREL3, SZT2, MYBPC1, BLTP2, MTERF4, PDCD11, ABCA2, STK11, DLL1, PRKCA, SPAG17, B9D1, TNRC6B, DNAH10, USP29, SHANK2, ETFB, AEBP2, USP30, SLC22A6, TENM4, TBC1D8B, LAMB1, SH2D3C, STAM, CASP1, MNS1, ARHGEF16, RPL21, DNAJB11, KIF21A, SRBD1, DUSP14, SPATA31F1, NACA, P4HA2, GTF3C2, NFKBIL1, CACNA2D3, AMBRA1, ZNF407, TH, RAI1, REXO1, RCOR2, PSMG4, SND1, CCPG1, HACE1, FAM161B, MTUS1, SBF2, SLC35H1, MYNN, ECD, DDX3X, JAKMIP1, GRK3, ZC3H12B, LRPAP1, DNAJB5, PCTP, TMEM214, ITPR1, MACF1, HPCA, TBC1D23, CAPRIN2, ARX, LRRFIP1, CARS2, PAPOLA, IL33, LSG1, DISC1, MYH9, CLASP1, LAMB3, GLMN, CC2D1A, USP15, ADNP, DLC1, TMEM201, OLFM3, SASH1, UBB, HTR1D, DVL3, DCAF5, TGM3, DNAH11, PCM1, GSKIP, TAF9, PEPD, SLC26A5, CPT1C, CHD9, CCDC171, PPP5C, ITGA8, RIN2, KIAA1958, ASB14, APOBR, IQCC, NMT1, MBD2, NID2, DNAH9, NCOR1, ILF2, ATP6V1A, HSP90AA1, MED12L, CHGA, MGAT4C, KANSL1, CNPY2, DPYSL3, ZFP69, DNAJB9, XYLT2, MCTP2, UBE3C, SLC33A2, IGSF10, KMT5B, TLE3, SRGAP3, ERICH3, BTAF1, ADAMTS7, MPI, SEC14L5, CRACDL, COL20A1, SKIL, BTBD9, TMEM94, ANKRD23, CBX4, AGAP2, PTGFRN, WDFY4, CHD7, ACP2, FBXO38, CERS6, ITSN2, POLD1, FNBP1L, MADD, MAP2K3, KIAA0232, MED24, SLC2A9, PSMC4, ZNF799, PTGES3L, FAM184B, GABRB2, HDAC1, HRH2, AGAP1, CCAR2, KIAA0586, SPG11, MARK3, CNGB1, PELI1, GLYCTK, PGAP6, PUS7, VPS4A, SCP2, CAT, PTPRZ1, DARS2, LAMA2, HCN2, ABCA1, NUMA1, MYO9B, MUC6, STAG3, KMT2E, FAT1, TPK1, ASH1L, CISH, IDO2, IL27RA, PCDHA13, RNF38, SLC16A5, RASAL3, THBS3, EFCAB5, PTK7, EXTL1, CENATAC, TSPAN17, FAP, GRK4, ABCA8, CRTC3, FMOD, PARD3B, CEP128, CRHR1, DOCK7, SYMPK, TNIK, KCTD20, UBXN6, ADCY9, ABHD12, PPP2R5D, CAMK2A, TNKS, CUL3, LZTR1, CPZ, SLC35E1, COL23A1, CSDE1, RHPN2, NLRC4, TBR1, USP45, MAP2K7, CYP4F3, GOLGA4, ATP2B4, PCDHB16, ANKHD1-EIF4EBP3, PHF19, SLFN5, ST3GAL3, ZFHX3, CTNNB1, PCDH15, MANBA, MYH10, EVC2, ANO6, SMAP2, DDX23, MOV10, DICER1, SIK3, ITIH3, CEP135, MYO5C, GRIN2B, XKR6, ZYX, PHF3, ARHGAP30, DPP6, CCDC87, PRSS53, MED13L, GAS2L2, PDE6C, BMP1, KCNC1, NTN1, MRPL50, GPSM1, CHD4, ERBIN, SNX19, CEP350, GRIK5, EMILIN1, LIPT1, SLC8A2, CCDC28B, PLXNB3, AKNA, MYBBP1A, RYR3, SORBS1, UQCRC2, SMAD2, HDLBP, SLITRK5, KCTD6, BAIAP2L1, PKM, RAN, RPGRIP1L, INSR, CEP170B, PLCXD1, PSMD12, RIC1, UBE4A, ZXDC, GOPC, GSAP, SEMA5A, TRRAP, GSE1, CDK18, KDR, TTC17, YIPF5, GOLGA3, MBNL1, PHF21A, RAPGEF4, NUB1, ASL, TBC1D25, CCNJL, FRAS1, IGF2R, SULF2, FBN1, SETD2, NFE2L3, ADGRV1, VPS25, PCDHA9, CDC42BPB, RIC8A, PLEKHA8, RFC5, COL5A3, SP110, PPP2R1B, GTF2IRD1, INIP, USP34, SCUBE1, KCNH8, CDAN1, SPEG, TTN, PLCD4, LRRC37A3, JPH3, PXDN, CNTN6, CNOT3, SYNRG, PGM2, PGCKA1, ADGRL2, MAP4, DOT1L, MYT1L, RBM27, SPTAN1, TET1, TNFRSF8, ARVCF, BAZ1A, NRAP, ZBTB21, SLC25A39, STARD10, SP7, DPYSL2, TCERG1L, LRCH4, CTCF, AGO1, KCND3, NSUN6, SH3RF3, UPF3B, U2SURP, LRFN2, SLC25A29, EIF3G, EIF4G2, NEDD9, DCAF12L1, ASPM, TMC4, ZNF397, GNL3, ADD3, KDM6B, ALDH5A1, ZDHHC22, GLRA2, RHNO1, ABCG2, WHR1, MED23, CDK19, IRF2BPL, G3BP2, ABCB6, PCOLCE, CSTF2T, ZNF804B, GIGYF1, GRAMD1B, IKBIP, EDRF1, TBC1D2B, MEGF8, ZMYND11, CEBPG, SORCS1, MKI67, MR1, ASAH2, IQGAP3, CDH24, GPR146, PLD5, IREB2, ARHGEF11, GPS1, LRP11, EFR3A, WAC, APAF1, HADHA, APC2, ATIC, NUDT17, NFASC, NLRX1, DMXL2, MTCL3, MTMR9, APEX2, PMS1, DCAF11

Column: Table_9.XLSX-ASD-related_risk-Unnamed_8
Genes (297): MORC3, TNRC6B, RCBTB1, NINL, AMOTL1, DSCAML1, UNC80, MEMO1, NIN, RAD21L1, KIAA0232, ZNF598, MPHOSPH8, SETD2, SCP2, OLFM3, ANKRD11, ARVCF, IRF2BPL, USP45, FAM8A1, TNFRSF8, KDM6B, MSL2, NFIB, WAC, CC2D1A, C10orf90, URB1, KATNAL2, NXPE4, WNT7B, SPTBN1, DST, ECE1, SLC33A2, TCF7L2, OSBPL8, STAM, FARP1, SPAG9, TYW5, NACC1, WNT9A, MED13, PAX5, UBR3, TERF2, KMT5B, RAB2A, SCAMP2, KMT2E, SORBS1, NOTCH1, CHD8, CSMD2, ZC3H4, CHD1, MTUS1, SLC6A8, LMTK3, ACACB, NR3C2, TMEM39B, BRWD1, CEP295, PARD3B, TRIP12, FER1L5, NEDD9, FBXO11, LRFN2, NUAK1, COL5A3, PAFAH1B2, PLCD4, BCL11A, ADAMTS9, NFIA, FAM91A1, MBD5, CNOT3, RUNDC3B, NUDT17, CASP8AP2, TSPAN17, CIC, SCUBE2, SMAP2, LARP4B, CDC23, CACNA2D3, DLL1, CUBN, C11orf24, BRCA1, SLC7A7, SPEN, ZFP2, KAT6A, DDX60, UBR5, CHD2, PFKL, EPHB2, BRF2, VCP, SLC25A39, HIVEP3, SPATA13, CMPK2, MED13L, DIP2A, RNF146, ZFHX3, PHF3, PER2, TLK2, UPF3B, ADAM33, PHF7, SKIDA1, CDC42BPB, SIK3, BTAF1, REXO1, USP15, PHF2, PCOLCE, ASH1L, NRXN1, PCDHA13, POLRMT, RIMS1, ADNP, RAI1, CTTNBP2, ZMYND11, CBX4, SETBP1, ASAH2, ARHGAP30, ZFYVE26, NAPRT, NAXD, ATP1A1, CCDC171, TBC1D23, MYO1E, ETFB, RPAP1, IGSF3, ICE2, GIGYF2, ADCY9, WDFY3, KAT2B, ANKFN1, DSCAM, SH2B1, B4GALNT1, UNC79, PFKFB2, TBL1XR1, CCPG1, PPP2R5D, LRP2, CCDC66, ILF2, CPD, CCDC87, NBEA, UGT1A6, IFT88, GOPC, KLB, MEGF6, TANC2, SPAST, CTNNA3, ADGRB1, PNPLA7, LIG3, TBR1, KMT2C, IL17RA, BAZ2B, LTN1, P2RX5, ELAVL2, SYNGAP1, THSD7A, SHANK2, PPM1D, CSTF2T, STARD10, KMT2A, ZWILCH, ZNF853, MYH2, TNRC18, NCKAP1, PSMD12, SCN2A, BNIP1, DOT1L, CDAN1, PHF21A, TRIM17, ARID1B, MAP3K14, ECM2, FBXW11, NFKBIL1, FOXP1, COL6A6, GIMAP8, KIF21A, ANK2, XKR6, TUSC1, AKAP9, TRPM3, LRP6, PSD3, PCSK2, DHX29, ATP10D, MYH10, HECTD1, LRRFIP1, DOCK5, VAV3, IFI30, COL25A1, MFRP, MOV10, UBN2, ATP1B1, KLHDC10, RNF38, KDM5B, DYRK1A, EFCAB5, JAKMIP1, NF1, BLTP2, POGZ, GALNT18, GPRIN1, CSDE1, DDX3X, STARD9, SLC38A3, INTS6, IQGAP2, PINK1, ARHGAP5, GOLGA5, PLEKHO1, CUL3, DIP2C, METTL26, NMT1, RNF213, TECTA, DVL3, CTCF, ANO5, SUCLG2, MDN1, DNAH5, EIF2AK2, L1CAM, AHDC1, TOR1AIP2, APBB1, UBAP2L, PTPN13, BTBD9, TSPAN4, FAM168B, WDR33, NFE2L3, USP29, BST2, NDST4, GRIN2B, RPS6KA3, SUFU, YTHDC1, RUNDC1, DNMT3A, SRCAP, PTK7, CTNNB1, GIGYF1

Column: Table_9.XLSX-ASD-related_risk-Unnamed_9
Genes (158): GRIN3B, GABRA4, RAB39B, TSC2, FTSJ1, NFIX, POGZ, LRP1, FGD1, POMGNT1, ALDH7A1, MARK1, OTX1, RNF135, NLGN3, MAOA, GSTM1, DISC1, KMT5B, PTPN11, NSD1, TUBGCP5, DNAH5, YWHAE, ARHGEF6, KCND2, KDM5C, IMMP2L, TBX1, ATP13A4, DMPK, ST8SIA2, C4B, ADSL, SATB2, MAPK3, FHIT, FOXP2, ARX, NF1, GABRG3, PCDH19, FBXO33, EIF4E, IL1RAPL1, CDH10, L1CAM, AGTR2, SEMA5A, KCNMA1, DHCR7, MBD5, SLC25A12, SEZ6L2, GABRB1, CADM1, OPHN1, RAI1, CHRNA4, PAFAH1B1, BDNF, MAPK1, GABRA5, TBR1, FOXP1, MKKS, NRXN2, DMD, GAD1, SCN2A, CDKL5, SLC9A6, MEF2C, IGF2, LRFN5, AUTS2, CREBBP, BRAF, FMR1, MED12, NHS, SLCO1C1, RPGRIP1L, TSC1, CASK, ALDH5A1, COMT, KRAS, IQSEC2, RAPGEF4, OCRL, UBE3A, GRIA3, SCN1A, MEGF11, AVPR1A, GRPR, AFF2, BCL2, MID1, CACNA1E, SLC6A8, CACNA1C, ATRX, HRAS, VPS13B, PRKX, ACSL4, DCX, UPP2, RPE65, GAMT, CHRNB2, SGSH, EHMT1, RIMS3, NIPBL, MECP2, NIPA1, NRXN1, OXTR, VIP, TUBA1A, CDH9, MET, CHD7, NDP, PTEN, PQBP1, GABRB3, RBFOX1, DRD4, SBF1, SHANK3, BLTP2, DBH, MACROD2, TTN, NTF3, TRIO, AHI1, UPF3B, EN2, RPL10, CYFIP1, RELN, ARID1B, FOXG1, ITGB3, SHANK2, CEP290, NTF4, MAP2K1, CACNA1F, GRIK2, RPS6KA3, CNTNAP2, FEZF2

Column: Table_9.XLSX-cell-type-specific_Kang-Supplementary_Table_9_ASD-related_risk_and_cell-type-specific_gene_sets_used_for_GSEA_of_Shank2-mutant_transcript_groups_W3-HT_W3-HM_W12-HT_and_W12-HM
Genes (97): ZCCHC24, S100B, SFXN5, SLC7A10, PAQR6, ALDH2, HEPACAM, GPC5, AGT, ATP1B2, NT5E, SLC4A4, MT3, SLCO1C1, BCAN, EPAS1, HLA-E, DTNA, MFAP3L, PLCD3, SHISA4, ARHGEF4, CAMK2A, BBOX1, SIRT2, GPR17, MAOA, FBXL16, CD9, SCRG1, EDNRB, RAPGEF4, BCAS1, ACSBG1, SLC15A2, RAB31, PLA2G5, GPR37L1, ITM2C, AQP4, ITPR2, A2M, HTRA1, SLCO2B1, SERPINE2, ARHGEF6, LAMP1, ZBTB47, RGCC, CA2, ST6GALNAC6, CX3CL1, NACC2, SASH1, GRIK4, ATP1A2, SOX10, S100A16, CST3, ADHFE1, CD38, SNTA1, RANBP3L, ME1, F3, TPPP3, PYGM, B2M, CPT1A, PBXIP1, SLC25A18, NDRG2, GFAP, LHPP, MLC1, SEC14L2, FGF1, DAAM2, EPB41L2, TP53INP2, GRAMD2B, APOE, CYP46A1, SLC39A12, ATP13A4, SLC1A2, PON2, CXCL14, SPARCL1, SLC9A9, PLLP, MMD2, SLC13A5, CSRP1, DGKB, PKP4, KAT2B

Column: Table_9.XLSX-cell-type-specific_Kang-Unnamed_1
Genes (91): RPH3A, GLRA3, SLC60A1, KIF5A, DLGAP2, YJEFN3, ELL2, CRHBP, CXCL14, NRGN, CREG2, KCNAB2, PACSIN1, PINK1, AK5, KCNH3, PEX5L, ADCY2, MAPK13, GRIN2A, DCAF6, NRSN1, CABP1, MAP2K4, SKAP2, ARF3, YWHAH, SLC30A3, CAMK2A, ARHGDIG, PTPRN, HTATIP2, SERPINI1, COBL, IRAG2, SERTM1, GDA, EPHX4, VIP, KCNC2, THY1, PITPNM2, MBP, DUSP3, OXR1, RXFP1, THRB, MATK, RASAL1, CRACDL, CYP46A1, CAMK1G, GABRA4, STX1A, RAPGEF4, POPDC3, SLC2A13, SYTL2, KCNIP3, GCNT4, SGTB, HERC6, SYN1, ICAM5, CHN1, MYBPC1, STK32C, RASGRF2, TPK1, ADAP1, EGR3, CNTNAP1, TUBG2, NCEH1, MAP1A, AGBL4, HPRT1, HTR2A, DMTN, CTSB, HLF, ZBTB16, TMEM38A, TOLLIP, LYRM9, TPPP, NDFIP2, RGS4, EXTL1, CMTM4, TFPT

Column: Table_9.XLSX-cell-type-specific_Kang-Unnamed_2
Genes (91): DLGAP2, MBP, KCNJ4, COBL, SYTL2, CBX6, CXCL14, DUSP3, PACSIN1, KCNG3, MICAL2, SPARCL1, GAS2L1, ARHGAP10, CAMK2A, TPPP, CTSB, AGBL4, GCNT4, PTPRN, SGTB, FBXL16, HSPB3, CAMK1, NRGN, PITPNM3, OXR1, CREG2, NPTXR, SLC17A7, RAPGEFL1, SERTM1, TOLLIP, GPR26, ATP8B1, PRKCB, ELL2, ADCY2, CABP1, IRAG2, DCAF6, GLRA3, MATK, CHRM3, ICAM5, SYP, RASAL1, CMTM4, MAPK13, CHN1, LRRK1, TMEM132D, PITPNM2, CRACDL, RAPGEF4, CRHBP, TRHDE, RPH3A, SYN1, FAM131A, KIF5A, ZBTB16, SLC30A3, SOWAHA, GDA, SLC60A1, STX1A, GRPR, WIF1, CX3CL1, EPHX4, LYRM9, EGR3, OSTF1, EXTL1, GRIN2A, HLF, KCNH3, ST6GALNAC6, SEC14L2, GABRA4, TAC3, TMEM38A, SKAP2, RASGRF2, TAMALIN, RGS4, RXFP1, HTR2A, SLC1A2, CCK

Column: Table_9.XLSX-cell-type-specific_Kang-Unnamed_3
Genes (95): SYNPR, ZCCHC12, NTS, DNER, GALNT14, HTR7, TMEM59L, SLC7A4, NRXN2, CPNE7, MC4R, RGS16, SLC4A3, CALY, GRIN2D, GRIN3A, PCBD1, SCOC, GLRA1, GAP43, KCND2, RGS8, CHRNA2, CLSTN3, APBA1, SEZ6L, PTPN3, ADCY8, NTNG1, PIM2, MID2, EEF1A2, PROX1, ATP13A2, SCG2, CHGB, PPP2R5B, NXPH1, CELF4, GALNT18, MAPK8IP1, CNTN1, ITGA3, TMEM163, CRH, SYT4, SLC17A6, MCF2, KCND1, MAP1LC3A, CA10, ATP6AP1, BRMS1L, JAZF1, ACHE, CACNA1G, CPXM2, RAB3C, SYT9, KCTD2, TINCR, CHRNA4, PPM1J, CNTN6, VWC2, ENO2, VAT1L, TMEM266, PITPNM1, CELF6, SUMO3, CHRNA6, CHRM2, RIT2, DUSP26, KCNC4, CYB561, AP2A2, ABCG4, OXCT1, TENM1, SNCA, NDFIP1, KCNK3, SEZ6L2, RAB3B, ABTB3, GRM1, SLC24A3, CSDC2, BDNF, CAMK2D, SYT3, CHPF, SCN7A

Column: Table_9.XLSX-cell-type-specific_Kang-Unnamed_4
Genes (96): SIRPA, PER3, BHLHE41, DTNA, CTSA, APOE, ACSBG1, P2RX7, TPPP3, SGPP2, FDXACB1, MAP3K5, SCN2B, MT3, DGKG, RPH3A, GPR155, TMBIM1, GPR158, CA2, PLSCR4, CST3, ARAP2, ME1, TOM1L2, ATP1A2, LGI3, DAAM2, GPR37L1, GRAMD2B, CNTNAP1, FXYD1, RETSAT, PYGM, PAQR6, MAP7, CD9, CEND1, FGF1, TUBA4A, SLC25A18, KCNJ10, SLC12A5, RASSF4, KAT2B, TAPBP, LHPP, SHISA4, PAQR8, ACSL6, CLU, CA11, AMPD3, ZCCHC24, SPOCK2, PLLP, ZNF483, ADHFE1, APOD, BCAS1, RAPGEF4, ALDH1A1, SLC9A9, AIFM3, UNC80, AQP4, HEPACAM, TF, PLP1, SPARCL1, OGDHL, AGT, PACSIN1, COBL, HTRA1, MFAP3L, SCRG1, TACC1, DGKB, HLF, ARHGAP26, PADI2, OGFRL1, MBP, SASH1, TMT1A, NACC2, CSRP1, NDRG4, PLEKHB1, NDRG2, FBXO2, GLUL, TSPYL2, NALCN, HSPB8

Column: Table_9.XLSX-cell-type-specific_Kang-Unnamed_5
Genes (85): ASPM, WDR76, TP53, CENPU, TOP2A, CHEK1, MSI1, POLD1, DLGAP5, CCNB2, GINS1, LOX, KIF20A, NXN, ARL6IP6, SKA3, KIF22, PLK4, BUB1, BUB1B, CENPV, E2F5, TSPAN6, FANCG, ZNF43, WEE1, RTKN2, MYBL2, GINS2, DTL, B3GNT5, FOXM1, ARHGAP28, MCM4, IQGAP2, KNTC1, FBXW8, TRIP13, CDK4, RACGAP1, MMS22L, DLX2, PLK1, SOX1, TTK, PRR11, DYNC2I2, SPSB4, NEIL3, MCM7, DDX52, RRM1, BEND4, POLE2, EFNB1, MKI67, EPHA3, GAS2L3, KIF4A, CDC20, NUSAP1, KIF15, CXCR4, RCBTB2, CENPF, KNL1, PBK, TPX2, EZH2, KIF23, CDK2, TET1, SMC4, STIL, LBR, ZWILCH, HES6, POLA1, CDCA7, CENPO, FBXO5, TEAD2, RFC5, KIF11, LRP5

Column: Table_9.XLSX-cell-type-specific_Kang-Unnamed_6
Genes (95): SERPINB1, TGFBR3, CYP1B1, IL13RA1, KIAA0040, LYVE1, COPZ2, OSMR, HLA-E, TGM2, MPZL2, ABCA9, KANK2, PRRX1, CD74, LY96, FMOD, VAMP8, CYBRD1, LTBR, GJA1, MYOF, TLR4, WIPF1, ITIH5, TNFRSF1B, TNFRSF1A, VAMP5, LGALS1, PRELP, CEMIP, C1QC, OGN, PLSCR4, IL1R1, PLSCR1, TMBIM1, ARPC1B, TGFBR2, PAPSS2, SLC7A2, CSF1, PTPN6, C1R, ANXA4, COLEC12, FXYD5, RNF144B, F13A1, DCN, SELENOP, SRPX2, C1S, CYBB, NPC2, GIMAP4, CTSK, C7, C1QB, ITGA8, ITGB2, ACTA2, ASPN, CLDN11, TYROBP, C4B, SLC7A11, SLC6A13, ISLR, SP100, CPQ, RANBP3L, C3AR1, EHD2, C16orf89, LAMA2, A2M, TMEM176B, APOD, IFITM1, PTPRC, TM4SF1, PMP22, CD4, P2RY14, ALOX5AP, MYL9, EMCN, PTGDS, TAGLN, GJB6, CD14, CEBPD, CALCRL, OMD

Column: Table_9.XLSX-cell-type-specific_Kang-Unnamed_7
Genes (94): ARHGAP26, EHD3, MRAP2, CNDP1, SCN1A, GABRD, CNTNAP1, ANKRD29, PELI3, KLF9, LPCAT4, SYT12, KNDC1, MAP6D1, PPIP5K1, LGI3, NT5C1A, YPEL4, CPLX1, JADE2, ATP1A1, CEND1, ARHGAP9, CBX7, RET, CPNE9, RHBDL1, AVPI1, OXR1, GNG13, ZNF483, DHRS11, GPR158, ABTB1, NRIP2, LPCAT1, STEAP2, RELL2, SCN2B, GALNT9, FNDC5, B4GALT6, EML2, SPTSSB, APLP2, NAPA, SLC12A5, CTSD, GLS2, AARS1, VAMP1, HAGH, KBTBD3, RAB37, CPEB1, CA7, TTC39B, ZBTB7A, NIPAL3, EPDR1, NIPAL2, USP45, KCNA2, ENPP5, BDH1, CCNDBP1, SIAE, SCN1B, SLC33A2, KCNK1, HAPLN4, FSTL4, TUBA4A, PRUNE2, CADPS2, TOM1, KLK6, DBNDD2, INPP5J, TUBA8, OGDHL, KRT222, SLC7A8, SYT2, KCNC1, RNLS, NEFH, SLC46A3, COPS7A, NRG4, ALKBH6, GOT1, KCNA1, SIDT1

Column: Table_9.XLSX-cell-type-specific_Kang-Unnamed_8
Genes (97): PIK3R1, PAQR8, NME5, FBXO27, CACNA1G, ZNF488, SV2B, CEP170B, CRTAC1, ACSL6, PSMG1, PLEC, CHD5, RBMS3, DMD, ALCAM, RPH3A, GABRG1, SGCD, GRIK4, BMAL1, GABRB2, OSBPL1A, CHRM3, ABCA5, ADAM22, GPRC5B, ARAP2, SHISA4, DTNA, PRKCB, CALB1, MFAP3L, CYP46A1, SASH1, TPPP3, EDNRB, SPOCK2, DGKA, GRIN2A, GABRB1, GRIK1, CNTNAP1, SPARCL1, PITPNM3, RASSF4, TMEFF2, NR3C1, CDK5R2, GABRA1, CST3, RAB27B, NEBL, GRIA4, LGI1, RCAN2, RIN2, SIAE, TRHDE, AGT, COLGALT2, NDRG4, PARM1, SRXN1, RASGRF2, PTPRE, NEFL, NALCN, SUOX, CD9, SYNE1, BIN1, HNMT, LRRC4C, SGPP2, B2M, ZNF385B, CD55, RAPGEFL1, ATP1B1, LGR4, PERP, ITPR2, RUBCNL, SORCS2, KCNIP4, SCG2, HLF, PPP2R2C, TRAF5, SERPINE2, RORA, P4HA2, AK5, SSTR1, PLEKHA6, EDIL3

Column: Table_9.XLSX-cell-type-specific_Kang-Unnamed_9
Genes (97): SNX7, SEMA3C, ZNF277, NR4A2, MYO5B, BCL11A, PAPPA2, SEMA3A, SLC35F2, CDC42EP3, TCF4, AFF3, NBEA, NEUROD2, TRIM36, EFNB2, DPF1, PRDM8, RPRM, ST6GAL1, TMEM74, ISLR2, DOK5, NFIB, DPP4, SHB, SATB2, MED13L, BCL9, ST3GAL1, SSBP2, FRMD3, PTPRU, SETBP1, SPIRE1, TTC28, AFDN, HECTD3, CHST10, LRP12, TP53I11, ARL4D, FOXG1, MARK1, TMEM108, PBX1, ADRA2A, CDK5R1, GPD1L, ZEB2, TLE3, GRM2, FAT4, KHDRBS3, KDM2B, SCUBE1, FAM117B, SLC44A5, GAREM1, ANKRD44, EMX1, NLGN1, CCDC71L, GPR22, QTMAN, GRIK3, EPHA5, TIAM2, EML1, LRRC27, TSHZ3, HYCC1, NELL2, UNC5D, ABRACL, CTTNBP2, ZBTB18, TTLL12, RAP2A, PDGFC, LZTS1, VAV2, PTPRO, NOL4, MMP16, EIF4EBP1, NEUROD6, BACH2, FEZF2, SLA, POLR3A, NPR3, SHISA2, DACT1, CHD3, YEATS2, MYCN

Column: Table_9.XLSX-cell-type-specific_Kang-Unnamed_10
Genes (97): RPRM, FOXG1, PDE4D, PARP6, WDR47, GPRIN1, CNIH3, ARL10, ADRA2A, ARHGAP20, LRRTM4, GRIK3, GNB4, SLC44A5, NOL4, RAP2A, ST3GAL1, DPF1, ATCAY, CSRNP3, CELF2, NEDD4L, SLC35F2, COA7, SLA, LMO3, SEMA3C, OSBPL10, GPR22, BCL11A, NAV3, GRIN2B, GPR21, ADD2, B3GALT2, RAPH1, NBEA, TMEM74, MEF2C, SCUBE1, FAM81A, PTPRO, LHX6, DOK5, ISLR2, CAPN5, KCNA6, PRKAR2B, HS3ST4, LMO4, NEUROD2, CDC42EP3, PBX1, SEMA3A, ENC1, B3GALT1, SCN3A, NEUROD6, MMP16, KIF3C, ARL4D, CHL1, DCLK1, NKAIN2, SLIT1, NELL2, MYT1L, TIAM2, ENOX1, GRM2, PIK3R2, KCNH7, PAK5, POLR3A, GNPTAB, GABRB3, NTSR1, KHDRBS3, TRIO, GPD1L, SLITRK1, EPHA5, PLK2, CYRIA, TSHZ3, TBR1, SATB2, FLRT2, CACNB3, MARK1, RASL11B, LRRTM2, CDK5R1, CACNA1E, TMEM108, GRIA3, GDAP1L1

Column: Table_9.XLSX-cell-type-specific_Kang-Unnamed_11
Genes (97): L1CAM, SFMBT1, NEUROD1, LAMC2, ERC1, NALF2, FSTL5, LATS1, ADAMTS5, AFAP1, DUSP4, LIN7C, FBXO25, ZBTB18, NKAIN1, SHF, BRD1, POLB, UBASH3B, RRAGD, PCDHGC5, MMP24, PRDM10, MMAA, RPS6KA6, PCDHB15, PAXIP1, CBLB, CAMK4, MED13L, FZD7, CELF1, CUL7, CCNG2, ARG2, FOXJ2, FOXN3, LRRC3B, TRIM67, SH3BP5, TP73, DACT1, SLC1A6, GFOD2, MAB21L1, DGKD, DNAJB5, NXPH4, FAM110B, STK10, LRCH1, USP3, PYGO1, MAML3, ING2, NDNF, LNX2, MPP3, GLCE, MTCL2, SEZ6, POLR1D, NSD1, GPRIN3, LDAF1, GRIK2, LGALSL, SIAH3, ABLIM3, ALS2, GNG4, KIT, MCU, NREP, GRID2, SEL1L3, NFIB, DPF3, TLE2, KCNK9, UBTD2, ZFPM2, AFF4, CNR1, BRWD3, RCAN3, DISP2, MTSS1, NGFR, CBLN1, GPAT4, EPHA7, RNF122, FAT2, EPHB1, CRY1, GRK5

Column: Table_9.XLSX-cell-type-specific_Kang-Unnamed_12
Genes (80): RXRG, AKNA, IKZF1, ISL1, DRD1, MUC1, CUBN, SYT10, RARB, KRTCAP3, SHH, RAD54L, MAGEL2, FHOD1, PBX3, TH, E2F2, LAMC2, CCDC8, CCDC107, CHRM4, FAM222A, GLP1R, DLX6, DRD2, POU3F4, PLEKHA7, TLE6, DLX2, LHX8, SOX8, CRABP1, PDYN, KIF24, SERTAD4, KCNA5, SCN5A, TSPAN9, ZFHX3, SOX6, CASZ1, FZD5, GPR6, POC1A, TROAP, VAX1, CENPM, SOX1, PMFBP1, ELF4, TMEM255A, WDR62, RAB42, REM2, P2RY1, CCDC88C, TMEM45A, ZNF503, SMOC2, ECEL1, NTRK1, NTN1, TACR1, SLC5A7, ARHGAP36, SCTR, MME, WWTR1, DLX1, TRERF1, CAPN6, SDR42E1, COL22A1, DLX5, ONECUT2, CMKLR2, SIX3, COL9A1, EBF1, STRIP2

Column: Table_9.XLSX-cell-type-specific_Kang-Unnamed_13
Genes (97): KCNAB1, ADAM22, ITPR1, RASGEF1A, ST8SIA3, NIPAL2, PDE1B, DYNLT3, TUBA8, TSPAN7, LGR4, GRIK4, PLXDC1, PPP2R2C, GABRA1, DGKA, ME1, GAD2, RCAN2, SIRPA, CLSTN3, AK5, GRIA4, MAP3K5, PRUNE2, STPG1, NRXN3, GLT1D1, APLP2, HTR5A, ABCA5, NOS1, DTNA, KCTD8, ATP5MG, S100B, SGPP2, MRAP2, SPOCK2, RIMS1, PLD5, SLC22A17, RIT2, NDRG4, NR3C1, PCP4, KCNA1, GPR83, RPH3A, EPDR1, GRIK1, CYGB, PLP1, EPB41L4B, PITPNM3, NME5, SLC7A14, HOOK1, TPRG1L, SIAE, GOT1, SLC32A1, NAPB, TAPBP, TMEM130, NRIP3, SYNPR, ENTPD3, REPS2, GNG3, TPPP3, SLC4A4, FSTL4, CYP46A1, PNPO, NPTN, GPR155, GAD1, MAPK4, ENPP5, PTPRR, FGF14, SLC12A5, SV2B, GABRB2, SCG2, SPRYD3, NEBL, GPR158, SLC6A1, MGAT4A, TUBA4A, DNAJC12, SPOCK3, KCNIP4, NALCN, ACSL6
